Paper: PMC5537698
Source: Rummagene, which extracts columns of genes from supplementary tables. Genes are given as human symbols even where the study used another organism, and not in the table's order.

Column: MOL2-11-927.nxml--Unnamed_7
Caption: regions. We identified 13 amplified and seven deleted genomic loci in GISTIC‐derived regions and **2**  List of miRNAs located in the regions with genomic deletions and their regulation in GBM and the relevant information of their host geneMIR381HGFGF14GOLGA8AGOLGA8A ;GOLGA8BRTN4RECHS1CTBP2UROSHS6ST3FAM19A5ATXN10MICAL3
Genes (10): ATXN10, CTBP2, ECHS1, FGF14, GOLGA8A, HS6ST3, MICAL3, RTN4R, TAFA5, UROS

Column: MOL2-11-927-s005.xlsx-Sheet1-Unnamed_1
Caption: upregulated and 178 genes downregulated upon pre‐miR‐4484 transfection at the 48‐h time point (Table **S4**)  Table S4. Genes regulated by miR‐4484 overexpression at 48 h interval (Cut‐off ± 0.57 in Log2 scale)  Click here for additional data file
Genes (275): ABCA13, ABCG4, ABHD2, ACOT1, ACRV1, ACVR1C, ADAM19, ADAM23, ADGRA2, AFG1L, AGO2, AGO3, AK5, AKAP9, ALDH1A2, ANK1, ANKMY1, ANKRD44, ANKRD7, APOOL, ARAP2, ARL10, ARRB1, ASH1L, ATP2A3, ATP5F1E, ATP6V1C2, ATXN7L1, B3GALNT1, B3GALT2, B4GALT1, BBOF1, BEND3, BEX3, BRIP1, C3orf52, CA11, CACNA2D4, CANT1, CC2D2A, CCNE1, CDH15, CDK4, CDK6, CDON, CEMP1, CEND1, CFAP73, CFH, CHST6, CHSY3, CLYBL, COL14A1, COL2A1, COPS9, CPLX2, CPNE7, CRYBG3, CTDSPL2, CYFIP2, DAG1, DDR2, DIO2, DLL3, DMTN, DNAJC28, DQX1, E2F2, E2F7, ECI2, EGR1, EIF2A, EIF3CL, ENOX1, EPB41L4B, EPS8L2, ERFE, ERICH6B, ESRP1, ESRP2, FAM13C, FAM149B1, FAM151B, FAM161B, FBXL13, FBXO6, FOXL2NB, FTCD, GARNL3, GFAP, GLIPR1, GNB1, GPNMB, GPR39, GPR63, GRIP1, GXYLT1, H2BC21, H6PD, HEG1, HELZ2, HFE, HIPK2, HMGN5, HSPB6, HTT, ICAM4, IFI27, IKZF2, IL11, IL32, INPP5J, IQCH, IQGAP3, ISG15, ITGA10, ITGA2B, ITGB1, ITGB8, ITPRIPL1, KBTBD3, KIF14, KIF6, KMO, LBR, LCOR, LIF, LMLN, LMTK3, LPCAT2, LPIN3, LRFN5, LRMDA, LRP1, LRP8, MAP3K7CL, MAP3K9, MAPK10, MCM10, MEGF10, MERTK, MFNG, MIGA1, MTCL2, MTNR1A, MYO9A, NAALADL2, NACC1, NALF1, NBPF1, NEGR1, NFKBID, NOD2, NR4A1, NRG1, NRTN, NTN1, NUDT7, OAS1, OCIAD2, OPRD1, OSBPL3, P2RY1, PAGE2B, PATJ, PDE2A, PHIP, PIBF1, PIK3CG, PKIA, PLCXD1, PLD1, PMP2, POLE2, POMK, PPP3CA, PROSER3, PRR5L, PTPN14, PTPRK, PXDN, PYHIN1, RAB30, RACGAP1, RASAL1, RASGEF1C, RBFOX2, RBM12B, RBMS3, REL, RFX2, RIMKLA, RNF32, ROPN1, ROPN1L, RPL12, RPS17, RPSA, S100A2, SCAI, SCRG1, SDC1, SDC4, SDIM1, SEMA3A, SEMA6C, SERINC5, SFT2D2, SFXN1, SGMS2, SH3PXD2A, SLC12A6, SLC16A7, SLC18A2, SLC44A3, SMAD6, SMCR8, SMN2, SNX10, SPINK1, SPRYD4, ST8SIA4, STARD6, STC1, STC2, STX11, TAF13, TAGLN, TCF4, TCF7, TECPR2, TERT, TFPI2, THAP10, TLE6, TMEM253, TMPRSS9, TP73, TRIM44, TSN, TSPAN19, USP13, USP2, USP37, VASH1, VGF, VWA7, WNK3, WTIP, ZBTB20, ZBTB38, ZBTB41, ZC3HAV1L, ZFAND4, ZKSCAN8, ZNF100, ZNF253, ZNF30, ZNF527, ZNF530, ZNF573, ZNF615, ZNF621, ZNF652, ZNF674, ZNF681, ZNF684, ZNF704, ZNF71, ZNF710, ZNF730, ZNF813, ZNF823, ZNRF3, ZP1

Column: MOL2-11-927-s004.xlsx-Sheet1-Unnamed_12
Caption: and 109 unique miRNAs located in the deleted regions (Fig. 2; Tables S2 and **S3**)  Table S3. List of miRNAs mapped to the deleted genetic loci in the glioma genome  Click here for additional data file
Genes (30): ADAMTSL1, ATXN10, BID, CLYBL, COMT, CRYL1, CTBP2, DGCR8, DPH6, EBF3, ECHS1, ESPN, FARP1, FGF14, FUT8, GOLGA8A, HS6ST3, KIAA0930, MGA, MICAL3, MIDEAS, NALF1, NPC2, RCL1, RTN4R, TAFA5, TANGO2, TRIM13, UBAC2, UROS

Column: MOL2-11-927-s006.xlsx-Sheet1-Unnamed_1
Caption: found to be upregulated and 45 genes downregulated at the 72‐h time point (Table **S5**)  Table S5. Genes regulated by miR‐4484 overexpression at 72 h interval (Cut‐off ± 0.57 in Log2 scale)  Click here for additional data file
Genes (154): AADAT, ABCA1, ADAMTS9, AIM2, ANGPTL7, ANK3, ANO3, ARHGAP24, ARL15, AUTS2, B3GALT2, BEX3, BHLHE41, BMPR1A, BPHL, C19orf44, C3, CALCR, CARD14, CARF, CCNE1, CD274, CDKL5, CHL1, CIITA, CITED1, CLU, CNTN1, COL13A1, COL22A1, CPM, CREBRF, CREM, CTDSPL2, CUBN, DENND10, DKK1, DOCK4, DORIP1, DUSP6, ECI2, EFR3B, EML1, ESRP1, ESRP2, FAM114A1, FBN1, FLRT3, FREM1, GADD45B, GASK1B, GGACT, GK5, GLI2, GNAZ, GNL3, GPR155, GRAMD2A, GULP1, H2AC6, H2BC21, HES4, HES7, HMGN5, IL24, IL7R, ITSN1, KAT2B, KAT6B, KCNN3, KCTD12, KIF6, KRT80, LGI3, LIMCH1, MAP3K7CL, MBNL2, MESP1, MID1, MMD, MTSS2, MTX3, MYO15B, NIBAN1, NOP53, NPAS3, NR4A1, NR4A3, NTM, NTN4, OPN1SW, OSR1, P2RX7, PAG1, PCNX2, PCOLCE2, PDCD4, PDE1C, PDGFD, PHIP, PLCB4, PLEKHM3, PPP3CA, PRELID3A, PRELP, PRSS33, PTGES, PTHLH, PTPRG, PUS7L, RFTN2, RGS17, RNF149, RNF150, ROPN1, RPL18A, RPL9, SEMA3C, SHROOM2, SLC26A4, SLC30A8, SLC35G2, SLC38A11, SLC39A4, SLITRK6, SNRPA1, SOCS7, SOD3, ST6GALNAC5, STAT4, STC1, STX11, SYTL2, TAF1, TECPR1, TFPI2, TINAGL1, TJP1, TNFAIP3, TNFRSF21, TRIM33, TUBA4A, TYR, VWA7, XG, ZCWPW1, ZFHX4, ZKSCAN8, ZNF441, ZNF461, ZNF621, ZNF69, ZNF805, ZNF844

Column: MOL2-11-927-s003.xlsx-Sheet1-Unnamed_12
Caption: amplified regions and 109 unique miRNAs located in the deleted regions (Fig. 2; Tables **S2**)  Table S2. List of miRNAs mapped to the amplified genetic loci in the glioma genome  Click here for additional data file
Genes (28): AMH, AP5Z1, ATG4D, CACNG8, CDC37, CHLSN, CTDSP2, DNM2, FBXL18, GATAD2A, GDF15, KRIT1, LDLRAD3, LFNG, MCM7, PDHX, PLEKHJ1, PLPPR3, POLR3F, PTBP1, PVR, REXO1, RPS5, SDCCAG8, TRAPPC14, TRIB2, TRRAP, ZNF766

Column: MOL2-11-927-s007.xlsx-Sheet1-Unnamed_1
Caption: 42 such genes was observed to be significantly upregulated in GBM (Fig. 6C; Table **S6**)  Table S6. List of genes downregulated upon miR‐4484 overexpression, upregulated in GBM and bearing binding sites for miR‐4484  Click here for additional data file
Genes (41): ABCA13, BRIP1, CDK4, CDK6, CDON, CTDSPL2, DAG1, DDR2, E2F2, E2F7, EGR1, GADD45B, GXYLT1, HEG1, IQGAP3, ITGB1, ITGB8, KIF14, LBR, LIF, MCM10, MFNG, NOD2, NTN1, OSBPL3, P2RY1, PCOLCE2, PIK3CG, PTPN14, PXDN, RACGAP1, S100A2, SERINC5, SFT2D2, SFXN1, ST8SIA4, STC1, STC2, TAF13, ZBTB20, ZNF530
